Gene lists read by software from the paper's tables and supplementary files (Rummagene). Names were converted to human gene symbols, whatever the organism studied; row order is not kept.

Genes (490): ABHD17C ACRV1 ADAMTS6 ADD2 ADH6 AEN AIMP1 AKAP3 AKR1B1 ALKBH5 ANKLE1 ANKRD1 ANKRD18B ANKRD62 ANKRD7 AOX1 AP1M2 APBA2 APPL2 ARC ARHGAP29 ARHGDIA ARMC3 ASPNAT ATAD3B ATAD5 AZIN1 B3GALT6 B4GALT6 BATF2 BCKDK BCL11B BCL2 BDH2 BORA BPNT1 BRCA1 BRIP1 BRME1 BST2 C10orf95 C15orf61 C19orf12 C1orf159 C1orf198 C5AR1 CALHM4 CALHM5 CBX6 CCDC106 CCDC150 CCDC181 CCDC80 CCSER1 CCZ1 CCZ1B CD163L1 CD247 CDC20 CDC42EP1 CDC45 CDC6 CDK1 CEBPA CEBPB CENPE CENPI CEP15 CEP152 CEP44 CFAP144 CFAP251 CFHR4 CHAF1B CHDH CIMIP2B CIP2A CISD1 CKAP4 CLDN16 CLDN18 CLDND2 CNBD2 CNTF COLGALT2 CORO1A CPA5 CPS1 CSTF2 CTNNAL1 CTU1 CUTC CWC27 CYB561A3 CYP24A1 DAW1 DBF4B DCLK2 DCLRE1A DDB1 DDN DDR2 DEGS1 DHX37 DLL3 DMC1 DNAH11 DOHH DPF1 DPF3 DSCC1 DSN1 DTL DTYMK DYRK4 E2F1 E2F2 E2F8 EGR1 EGR3 ELAVL3 EMG1 ESCO2 ETV4 EXO1 EXOC3 EXOG EXOSC2 EXOSC3 EXTL3 FADS1 FADS2 FAHD2A FAM110A FAM133A FAM168B FAM174A FANCB FANCD2 FANCE FANCG FANCI FASTKD1 FASTKD4 FBXO5 FIRRM FMC1 FOXA3 FOXD1 FOXK2 FOXM1 FOXO3B FOXP3 FRMD8 FUZ GASK1B GBX2 GDNF GINS2 GINS3 GINS4 GNA15 GNRH2 GPR19 GPRC5A GRIN1 GRPR GRWD1 GTF2F2 GTPBP3 GTSE1 GUCY2C H1-10 H2AC21 H2AX HAND2 HCN1 HELLS HMGN4 HMGXB4 HMX2 HMX3 HOXC6 HOXD9 HSPBP1 IDI1 IGFBP3 INCENP IQANK1 IRGM IRS2 KASH5 KCNK5 KCNQ4 KCTD5 KDM4D KIF14 KIF26A KIF2C KIF7 KLF13 KLF16 KNTC1 KRT34 KRTAP2-1 KRTAP2-3 KRTAP4-9 L3MBTL3 LCT LETM1 LPAR1 LRFN4 LRR1 LRRC40 LRRC46 LRRC8A LSM7 LY6K LYPD5 MAD2L1 MARCHF5 MARK2 MBD3 MBNL3 MC5R MCM10 MCM2 MCM5 MCM6 MCM7 MCM8 MEI4 MEIOSIN MESP2 MFAP5 MGAT3 MICALL1 MIEN1 MKX MLST8 MMS22L MNS1 MPP4 MPV17L2 MRPL11 MRPL3 MRPS23 MTFR2 MTMR1 MUC1 MYLK2 NACC2 NCALD NCAPG NDUFA7 NDUFAF5 NDUFAF8 NEIL2 NEIL3 NEURL1B NEUROG2 NIF3L1 NKX2-4 NMB NMU NOP10 NOS3 NOX1 NR1I3 NUDT16L1 NUS1 NXPH2 OBI1 OGFRL1 OR8G1 ORC1 OXCT2 PA2G4 PAM16 PARP1 PASK PBX2 PBX3 PCDHB12 PCDHB2 PCDHB5 PCNA PDPN PDSS1 PDXP PEG3 PELP1 PHF21B PJA2 PKMYT1 PLAC8 PLCH1 PLD6 PLEKHG7 PLEKHM3 PLK1 PMAIP1 PMM1 PNMA6A PNMT POC1A POLA1 POLE2 POLR1H POLR2E POLR3K POM121 POMK PPP1R1C PRDM1 PRDM5 PREPL PREX2 PRIM1 PRR22 PRRT1 PRUNE1 PRXL2B PSMB6 PSMC3IP PSPN PSTPIP2 PTCHD4 PTGS2 PTTG1IP PUS10 PUS7L QRFPR RAD18 RAD51C RAD51D RAD54L RASIP1 REXO5 RFC3 RFC4 RFPL4A RIBC2 RIN3 RMI1 RMND5B RNF220 RRM2 RRP9 RTL6 RUNDC3B SAC3D1 SALL3 SAMM50 SAPCD2 SCOC SDC1 SDHAF1 SEPHS1 SERPINB7 SGPP2 SGTA SH2D7 SH3GL3 SHANK3 SHISA3 SHISAL2B SHOC1 SIVA1 SIX3 SKA3 SLC18B1 SLC25A10 SLC25A14 SLC25A19 SLC28A3 SLC2A4RG SLC35D3 SLC36A1 SLC39A3 SLC41A3 SLC51B SLITRK5 SMPD3 SNAP47 SNRPD2 SNTB1 SNX8 SOBP SOX17 SOX2 SP5 SPAG5 SPC25 SPNS1 SPP1 SRSF12 STAT5B STEAP1 SUN3 SYT11 TAC1 TACR3 TAF1A TBX3 TCEANC2 TCOF1 TFR2 TGFBR3L THOC3 THSD1 TIMM9 TIMP2 TIPIN TK1 TLNRD1 TLX3 TM9SF2 TMEM179 TMEM198 TMEM200A TMEM88 TMPRSS6 TNFRSF11A TNFSF13 TOMM40 TOMM40L TOP3A TOR4A TP53BP2 TP53I11 TPST2 TRABD TRIP13 TRMT112 TRMT61B TROAP TSLIG3C TSN TSPAN13 TTC21B TTC27 TTF2 TTL TUB TUBB1 TUSC1 TYMS UBE2C UBE2I UNC5CL UROD USP1 USP28 UTP20 VAMP8 VAX1 VGF VIPR1 VTN WDHD1 WDR72 WDR76 WT1 XAGE1B XNDC1N XRCC2 XRCC3 YEATS4 ZDHHC18 ZGRF1 ZIC1 ZMAT5 ZNF316 ZNF319 ZNF385B ZNF492 ZNF503 ZNF519 ZNF598 ZNF703 ZNF724 ZNF726 ZNF730 ZNF772 ZNF804A ZNF829 ZNF883 ZNRD2 ZWINT
Column: supp_gad.303784.117_Supplemental_Table_S1_RNA-seq.xlsx-shGAS41-1_Down_genes-id
Caption: Supplemental Material

Genes (498): AATF ABHD17C ACRV1 ADAMTS6 ADD2 ADH6 AEN AIMP1 AKAP3 AKR1B1 ALKBH5 ANKLE1 ANKRD1 ANKRD18B ANKRD62 ANKRD7 AOX1 AP1M2 APBA2 APPL2 ARC ARHGAP29 ARHGDIA ARMC3 ASPNAT ATAD3B ATAD5 AZIN1 B3GALT6 B4GALT6 BATF2 BCKDK BCL11B BCL2 BDH2 BORA BPNT1 BRCA1 BRIP1 BRME1 BST2 C10orf95 C15orf61 C19orf12 C1orf159 C1orf198 C5AR1 CALHM4 CALHM5 CATSPERQ CBX6 CCDC106 CCDC150 CCDC181 CCDC80 CCSER1 CCZ1 CCZ1B CD163L1 CD247 CDC20 CDC42EP1 CDC45 CDC6 CDK1 CEBPA CEBPB CENPE CENPI CEP15 CEP152 CEP44 CFAP144 CFAP251 CFHR4 CHAF1B CHDH CIMIP2B CIP2A CISD1 CKAP4 CLDN16 CLDN18 CLDND2 CNBD2 CNTF COLGALT2 CORO1A CPA5 CPS1 CSTF2 CTNNAL1 CTU1 CUTC CWC27 CYB561A3 CYP24A1 DAW1 DBF4B DCLK2 DCLRE1A DDB1 DDN DDR2 DEGS1 DHX37 DLL3 DMC1 DNAH11 DOHH DPF1 DPF3 DSCC1 DSN1 DTL DTYMK DYRK4 E2F1 E2F2 E2F8 EGR1 EGR3 ELAVL3 EMG1 ESCO2 ETV4 EXO1 EXOC3 EXOG EXOSC2 EXOSC3 EXTL3 FADS1 FADS2 FAHD2A FAM110A FAM133A FAM168B FAM174A FANCB FANCD2 FANCE FANCG FANCI FASTKD1 FASTKD4 FBXO5 FIRRM FOXA3 FOXD1 FOXK2 FOXM1 FOXO3B FOXP3 FRMD8 FUZ GASK1B GBX2 GDNF GINS2 GINS3 GINS4 GNA15 GNRH2 GPR19 GPRC5A GRIN1 GRPR GRWD1 GSE1 GTF2F2 GTPBP3 GTSE1 GUCY2C H1-10 H2AC21 H2AX HAND2 HCN1 HELLS HMGN4 HMGXB4 HMX2 HMX3 HOXC6 HOXD9 HSPBP1 IDI1 IGFBP3 INCENP IQANK1 IRGM IRS2 KASH5 KCNK5 KCNQ4 KCTD5 KDM4D KIF14 KIF26A KIF2C KIF7 KLF13 KLF16 KNTC1 KRT34 KRTAP2-1 KRTAP2-3 KRTAP4-9 L3MBTL3 LCT LETM1 LPAR1 LRFN4 LRR1 LRRC40 LRRC46 LRRC8A LSM7 LY6K LYPD5 MAD2L1 MARK2 MBD3 MBNL3 MC5R MCM10 MCM2 MCM5 MCM6 MCM7 MCM8 MEI4 MESP2 MFAP5 MGAT3 MICALL1 MIEN1 MKX MLST8 MMS22L MNS1 MPP4 MPV17L2 MRM1 MRPL11 MRPL3 MRPS23 MTFR2 MTMR1 MUC1 MYLK2 NACC2 NCALD NCAPG NDUFA7 NDUFAF5 NDUFAF8 NEIL2 NEIL3 NEURL1B NEUROG2 NIF3L1 NKX2-4 NMB NMU NOP10 NOS3 NOX1 NR1I3 NUDT16L1 NUS1 NXPH2 OBI1 OGFRL1 OR8G1 ORC1 OXCT2 PA2G4 PAM16 PARP1 PASK PBX2 PBX3 PCDHB12 PCDHB2 PCDHB5 PCNA PDPN PDSS1 PDXP PEG3 PELP1 PHF21B PJA2 PKMYT1 PLAC8 PLCH1 PLD6 PLEKHG7 PLEKHM3 PLK1 PMAIP1 PMM1 PNMA6A PNMT POC1A POLA1 POLE2 POLR1H POLR2E POLR3K POM121 POM121C POMK PPP1R1C PRDM1 PRDM5 PREPL PREX2 PRIM1 PRR22 PRRT1 PRUNE1 PRXL2B PSMB6 PSMC3IP PSPN PSTPIP2 PTCHD4 PTGS2 PTTG1IP PUS10 PUS7L QRFPR RAD18 RAD51C RAD51D RAD54L RASIP1 RBL1 RCC1L RDM1 RFC3 RFC4 RFPL4A RIBC2 RIN3 RMI1 RMND5B RNF220 RRM2 RRP9 RTL6 RUNDC3B SAC3D1 SALL3 SAMM50 SAPCD2 SCOC SDC1 SDHAF1 SEPHS1 SERPINB7 SGPP2 SGTA SH2D7 SH3GL3 SHANK3 SHISA3 SHISAL2B SHOC1 SIVA1 SIX3 SKA3 SLC18B1 SLC25A10 SLC25A14 SLC25A19 SLC28A3 SLC2A4RG SLC35D3 SLC36A1 SLC39A3 SLC41A3 SLC51B SLITRK5 SMPD3 SNAP47 SNRPD2 SNTB1 SNX8 SOBP SOX17 SOX2 SP5 SPAG5 SPATS1 SPC25 SPNS1 SPP1 SRSF12 STAT5B STEAP1 SUN3 SYT11 TAC1 TACR3 TAF1A TAP2 TBC1D16 TBX3 TCEANC2 TCOF1 TFR2 TGFBR3L THOC3 THSD1 TIMM9 TIMP2 TIPIN TK1 TLNRD1 TLX3 TM9SF2 TMEM179 TMEM198 TMEM200A TMEM88 TMPRSS6 TNFRSF11A TNFSF13 TOMM40 TOMM40L TOP3A TOR4A TP53BP2 TP53I11 TPST2 TRABD TRIP13 TRMT112 TRMT61B TROAP TSLIG3C TSN TSPAN13 TTC21B TTC27 TTF2 TTL TUB TUBB1 TUBB8 TUSC1 TYMS UBE2C UBE2I UHRF1 UNC5CL UROD USP1 USP28 UTP20 VAMP8 VAX1 VGF VIPR1 VTN WDHD1 WDR72 WDR76 WT1 XAGE1B XRCC2 XRCC3 YEATS4 ZDHHC18 ZGRF1 ZIC1 ZMAT5 ZNF316 ZNF319 ZNF385B ZNF492 ZNF503 ZNF519 ZNF598 ZNF703 ZNF724 ZNF726 ZNF730 ZNF772 ZNF804A ZNF829 ZNF883 ZNRD2 ZWINT
Column: supp_gad.303784.117_Supplemental_Table_S1_RNA-seq.xlsx-shGAS41-1_Down_genes-annotation
Caption: Supplemental Material

Genes (1101): ABAT ABCA1 ABCA2 ABCA7 ABCC3 ABCC6 ABLIM2 ABTB1 ABTB2 ACSL5 ACSL6 ACVR1C ADAM19 ADAMTS10 ADAMTS13 ADAMTS15 ADAMTS7 ADAMTS9 ADAP2 ADGRA2 ADGRB2 ADGRE1 ADHFE1 AFAP1L2 AFF3 AGRN AIF1L ALDH3B1 ALDH8A1 ALDOC ALOXE3 ALS2CL AMPD3 AMY2B ANGPT4 ANGPTL4 ANK1 ANKDD1A ANKHD1-EIF4EBP3 ANKRD22 ANKRD29 ANKRD34B ANKRD46 ANO9 ANPEP APCDD1L APH1B APOBEC3D APOBEC3G APOL1 APOL3 APOL6 AQP11 AQP3 ARHGAP25 ARHGAP26 ARHGDIB ARHGEF3 ARHGEF4 ARHGEF6 ARL14 ARL4C ARL6IP5 ARMC12 ARMH1 ARMH4 ARPP21 ARRDC3 ARRDC4 ARSD ARTN ASAP2 ASB13 ASB2 ASB9 ASMTL ASPRV1 ASS1 ATG16L2 ATP10D ATP13A2 ATP2A3 ATP2B4 ATP8A1 ATXN1 AVPR2 AZU1 B3GNT3 B3GNT5 B4GALNT3 BACH2 BAIAP3 BAMBI BBC3 BCAM BCL2L11 BCL3 BFSP1 BHLHE40 BICDL1 BIK BIRC3 BMF BMP1 BMP2 BNIP3L BSPRY BTC BTG2 BTN3A1 BTN3A2 BTN3A3 C11orf86 C12orf76 C17orf107 C19orf33 C19orf38 C1QTNF6 C1S C6orf58 C8G CA3 CABCOCO1 CACFD1 CACNA1A CACNA2D2 CACNB3 CADPS2 CALB2 CALML6 CAMK1G CAPN12 CAPN5 CAPRIN2 CARD14 CARF CASKIN1 CASTOR1 CATSPERE CATSPERG CAV2 CCDC146 CCDC149 CCDC154 CCDC17 CCDC69 CCDC87 CCDC92 CCER2 CCL2 CCM2L CCN3 CCN5 CCNI2 CCNJL CD22 CD276 CD82 CD83 CDH1 CDH15 CDK15 CDK18 CDK5R2 CDKL5 CDKN2B CDRT4 CDS1 CDS2 CDYL2 CEACAM19 CEMIP2 CEP295NL CERCAM CFAP221 CFAP45 CFAP90 CFAP91 CFAP99 CFP CHAD CHGB CHRD CHRNB2 CHRNE CHST11 CHST13 CHST6 CILP2 CKMT1A CKMT1B CLCN4 CLDN14 CLDN2 CLDN3 CLDN4 CLEC18B CLMN CLSTN2 CLSTN3 CLU CNIH3 CNTFR COBL COL11A1 COL13A1 COL16A1 COL17A1 COL18A1 COL1A1 COL4A5 COL6A1 COL6A2 COL6A3 COLEC12 COLQ COPZ2 CORO2A CORO2B CORO6 CORT COXFA4L3 CPAMD8 CPNE4 CPNE5 CPQ CREBRF CREG1 CRISPLD2 CRMP1 CRY2 CRYAB CSAD CSF1 CSF2 CSMD2 CSPG5 CTNNA2 CTSO CUBN CXCL16 CXCL5 CXCR3 CXXC4 CXXC5 CYP11A1 CYP1A1 CYP1B1 CYTH4 DAAM1 DAPK2 DCHS2 DCLK1 DCP2 DCST2 DDIT4 DDO DDR1 DDX60 DDX60L DENND1C DENND2D DENND6B DEPP1 DEPTOR DGCR6 DHRS12 DHRS3 DHX58 DKK3 DLGAP1 DLL4 DLX5 DMBT1 DMGDH DNAH1 DNAH10 DNAH5 DNAI3 DNAJB9 DNALI1 DNER DNM1 DOC2A DOCK11 DRAM1 DRAXIN DTX3L DTX4 DUSP10 DUSP2 DYNC1I1 EBF4 EBI3 EBLN2 ECM1 EDNRB EFEMP1 EFHC2 EFNA1 EFR3B EHD1 ELFN2 ELMO1 ELN ELOVL3 EMID1 ENDOD1 ENO4 ENPP5 ENTPD2 ENTPD7 ENTPD8 ENTREP1 EPB41 EPHA10 EPHB2 EPS8L2 ERBB3 ERMAP ESPN ESRRB ESRRG ETNK2 ETNPPL EVC EXOC3L1 F3 FADS3 FAM117A FAM131C FAM167B FAM229A FAM3C FAM43A FAM78A FAP FBLN2 FBLN5 FBXO10 FBXO32 FEZ1 FGF18 FGFR2 FGFR3 FLNB FLRT3 FLT3 FLVCR2 FMNL3 FNDC1 FNDC4 FNDC5 FOXD4 FOXD4L1 FOXO6 FOXS1 FREM2 FRMPD3 FRY FSTL4 FSTL5 FUT4 FYB1 GAA GAB1 GAB3 GALNT12 GALNT4 GALNT6 GARIN2 GBP1 GBP3 GBP5 GDF15 GDPD5 GGT1 GIPC3 GIPR GJB2 GNAO1 GNG2 GNG7 GNS GOLGA7B GPER1 GPR153 GPR156 GPR157 GPR162 GPR35 GPR4 GPR55 GPR68 GPR87 GPRIN3 GPSM3 GPT GRAMD1B GRAMD2B GRAP2 GREB1L GRID2IP GRIK2 GRIN3B GSAP GXYLT2 H2AC13 H2AC6 H2BC12 H2BC12L H2BC18 H2BC21 H2BC4 H2BC5 H3C4 H4C8 HAP1 HAS3 HBP1 HCN2 HCN4 HEPHL1 HES2 HID1 HIPK3 HLA-C HLA-DMB HLA-DPA1 HLA-F HLA-G HMCN1 HMOX1 HOXD1 HPCAL1 HPCAL4 HPX HRCT1 HSD11B1 HSD11B2 HSD17B3 HSPG2 HTRA1 HYAL1 ICA1 ID2 ID4 IDUA IFI44 IFIT1 IFIT2 IFIT3 IFNAR2 IFNE IGDCC3 IGDCC4 IGFL4 IGIP IGLON5 IGSF3 IL15RA IL17RD IL1R1 IL1RAP IL1RAPL1 IL22RA1 IL23A IL2RG IL32 IL34 IL3RA IL4I1 IL6R IL6ST INKA1 INPP5J INSIG1 INSL3 INSYN2A IQCN IQSEC3 IRF1 ISM2 ITGA2B ITGA3 ITGA5 ITGAM ITGAV ITGAX ITGB3 ITGB4 IZUMO4 JAK3 JAZF1 KAZN KCNB1 KCNH6 KCNH7 KCNJ8 KCNK6 KCNN1 KCNN3 KCNS3 KCNV1 KCTD21 KDR KIAA0319L KIAA0408 KIAA1217 KIF12 KIF17 KLC3 KLHL15 KLHL24 KLHL28 KLHL4 KLRC2 KNDC1 KRT32 KRT7 KRT79 KRT80 KRT81 KRT86 KSR1 L1CAM LAMA3 LAMA4 LAMA5 LAMB3 LAMC1 LAMC2 LAMP3 LAPTM5 LARGE2 LAT2 LATS2 LAYN LBX2 LCNL1 LDAF1 LDHD LDLRAD2 LFNG LGALS3 LGALS3BP LGALS4 LGI2 LGI3 LGSN LIMD2 LIMK1 LIPA LIPH LLGL2 LMBR1L LMTK1 LMTK3 LOXL2 LOXL4 LRAT LRP1 LRP1B LRRC17 LRRC36 LRRC39 LRRC75A LRRC75B LRRN1 LTB LTBP1 LTBP2 LTK LYNX1 LYPD3 LYRM9 LYST LZTS3 MAGI1 MAMLD1 MAN2B1 MAN2B2 MAPK13 MAPK15 MAT1A MATN2 MBNL2 MCAM MCF2L MDGA1 ME3 MEGF10 MEGF11 MEGF6 MEGF8 MEIS3 MELTF MEX3B MFAP2 MGAT4A MGAT5B MGP MICALL2 MILR1 MINK1 MISP MKNK2 MLYCD MMP11 MMP15 MMP17 MMP2 MMP24 MMP9 MMRN2 MOB3C MPL MPZ MRC2 MROH7 MSC MSRB2 MT1X MUC15 MXD4 MYH14 MYL4 MYLIP MYLK MYO15B MYO5B MYO7A MYO7B MYOM1 MYRF MYRFL NAALADL2 NAP1L2 NAT16 NAV1 NCKAP1L NEBL NECTIN1 NEURL3 NFAM1 NFKBIA NGEF NGFR NHSL2 NHSL3 NID1 NID2 NINJ2 NKX2-1 NKX3-1 NLGN3 NLRC5 NLRP1 NNAT NOL4L NOTCH3 NOVA2 NOXA1 NPTXR NR1D2 NR2E1 NR4A2 NR5A2 NR6A1 NRBP1 NRBP2 NRCAM NRG3 NRTN NTN5 NTNG2 NWD1 NXNL2 NXPH4 NYNRIN OAF OBSCN OCA2 OGDHL OLFM2 OLFML2A OLFML2B OR6C70 ORAI3 OSBPL5 OTUB2 OVGP1 P2RX4 P2RX6 P4HA2 P4HA3 PADI3 PAG1 PALM3 PAPLN PAPPA PAPPA2 PAQR6 PAQR8 PARP10 PBX1 PBXIP1 PC PCDH1 PCDH12 PCDHAC1 PCDHAC2 PCDHGA4 PCDHGA5 PCDHGB1 PCDHGB4 PCDHGB7 PCDHGC4 PCDHGC5 PCED1B PCTP PDCD4 PDE2A PDE3A PDE6G PDGFRB PDIA2 PDP1 PERM1 PHKG1 PHLPP2 PHYHIP PI15 PI16 PIERCE2 PIGZ PIK3IP1 PIK3R3 PILRA PIP5KL1 PKDCC PLA2G4C PLA2G7 PLA2R1 PLAAT4 PLAC9 PLAU PLB1 PLCG2 PLCL1 PLEK2 PLEKHB1 PLEKHG4B PLEKHH1 PLEKHN1 PLIN4 PLIN5 PLK2 PLLP PLPP4 PLSCR4 PLXNA1 PMEPA1 PNMA2 PNRC1 POLN PPARA PPFIBP2 PPL PPM1H PPM1L PPP4R4 PRKN PRLR PRND PROS1 PRSS22 PRSS23 PRSS35 PSAP PSD4 PSMB9 PSORS1C1 PTGDS PTGER3 PTGES PTGFR PTPRJ PTPRM PTPRN PTPRO PTPRS PTPRU PTRHD1 PURG PXK PYROXD2 QRICH2 RAB11FIP4 RAB26 RAB27B RAB41 RAB6B RAB6C RAB9B RAC2 RAET1G RAI2 RALGDS RAPGEF2 RAPGEFL1 RASA2 RASA4B RASD2 RASGRF1 RASL10A RASSF2 RASSF4 RCAN2 RCSD1 RECK REEP6 RELN REPS2 RETREG1 RGL3 RGS11 RHBDF1 RHOB RHPN1 RIN2 RMND5A RNASEL RNASET2 RND2 RNF128 RNF24 RNF38 RNF43 ROR1 RORA RRAD S100A10 S100A2 S100A3 S100A4 SAA1 SAA2 SAMD9L SARDH SAXO4 SCARF1 SCG5 SCIN SCN1B SCN4A SCN9A SCNN1B SCNN1G SCUBE3 SDC2 SDC3 SEL1L3 SEMA3F SEMA4B SEMA4G SEMA6D SEMA7A SEPTIN12 SEPTIN4 SEPTIN6 SERPINA1 SERPINA10 SERPINA5 SERPINA6 SERPIND1 SERPING1 SERTM2 SESN3 SGK3 SGSM1 SH2D3C SH3BGRL3 SHANK1 SHBG SHFL SHISA4 SIGLEC15 SIRT4 SLAMF8 SLC12A7 SLC17A7 SLC22A17 SLC22A4 SLC26A1 SLC26A4 SLC27A1 SLC29A3 SLC29A4 SLC2A14 SLC2A3 SLC37A1 SLC40A1 SLC43A1 SLC44A3 SLC44A5 SLC45A1 SLC46A3 SLC67A1 SLC6A3 SLC7A10 SLC7A9 SLC8A2 SLC9A3 SLCO2B1 SLIT3 SLITRK3 SMAD3 SMAD6 SMAD7 SMIM1 SMIM10L2A SMIM14 SMOC1 SMPDL3B SNAI3 SNAP91 SNCAIP SNCG SNED1 SNN SNPH SOCS1 SORBS1 SORL1 SOX5 SP100 SPARC SPATA12 SPATC1 SPINT1 SPNS3 SPOCK3 SPTBN5 SQOR SQSTM1 SRGAP3 SSH1 ST3GAL3 ST6GAL1 ST6GALNAC2 STAB1 STAC2 STAT4 STC1 STK32A STK40 STON1 STOX1 STRA6 SULF1 SUSD1 SUSD3 SVIL SYN1 SYN2 SYNC SYNM SYPL2 SYTL5 TAMALIN TAPBPL TAS1R3 TAS2R10 TBC1D9 TCP11L2 TENT5C TESK2 TESMIN TEX22 TGFBI TGFBR2 TGFBR3 TGM5 THEMIS2 THSD7A TIE1 TIPE3 TJP3 TLL2 TLR1 TLR3 TLR5 TMC7 TMC8 TMEM108 TMEM130 TMEM132A TMEM150C TMEM151A TMEM163 TMEM169 TMEM178A TMEM229B TMEM31 TMEM37 TMEM40 TMEM53 TMEM59L TMEM63C TMEM86A TMEM92 TMOD1 TMOD2 TNC TNFAIP2 TNFRSF1B TNFRSF21 TNFRSF9 TNFSF15 TNFSF4 TNIK TNRC6A TNXB TOX2 TP53INP1 TPBGL TPPP TPPP3 TPSD1 TRAF1 TRANK1 TRIB2 TRIM2 TRIM55 TRIM73 TRIM74 TRIOBP TRPM4 TRPM8 TSC22D3 TSHZ2 TSNAXIP1 TSPAN1 TSPAN15 TSPEAR TST TTC39A TTC9 TTC9B TTLL1 TTYH1 TUBA4A TXK UAP1L1 UBA7 UBE2L6 UNC13D UNC5B UNC5C UNC79 UNC93B1 UPK1A UPK2 VASN VAT1L VAV1 VCAM1 VDR VLDLR VMAC VSIR VWA1 VWA7 WDR38 WIPI1 WNT4 WNT6 XAGE1A XDH XKR7 YOD1 YPEL1 YPEL2 ZBTB20 ZBTB5 ZDHHC1 ZDHHC11 ZDHHC11B ZFHX2 ZMYND15 ZNF33B ZNF385A ZNF385C ZNF467 ZNF469 ZNF493 ZNF792 ZNF860 ZNFX1 ZSWIM4
Column: supp_gad.303784.117_Supplemental_Table_S1_RNA-seq.xlsx-shGAS41-1_Up_Genes-id
Caption: Supplemental Material

Genes (1114): ABAT ABCA1 ABCA2 ABCA7 ABCC3 ABCC6 ABLIM2 ABTB1 ABTB2 ACSL5 ACSL6 ACVR1C ADAM19 ADAMTS10 ADAMTS13 ADAMTS15 ADAMTS7 ADAMTS9 ADAP2 ADGRA2 ADGRB2 ADGRE1 ADHFE1 AFAP1L2 AFF3 AGRN AIF1L ALDH3B1 ALDH8A1 ALDOC ALOXE3 ALS2CL AMPD3 AMY2B ANGPT4 ANGPTL4 ANK1 ANKDD1A ANKHD1-EIF4EBP3 ANKRD22 ANKRD29 ANKRD34B ANKRD46 ANO9 ANPEP APCDD1L APH1B APOBEC3D APOBEC3G APOL1 APOL3 APOL6 AQP11 AQP3 ARHGAP25 ARHGAP26 ARHGDIB ARHGEF3 ARHGEF4 ARHGEF6 ARL14 ARL4C ARL6IP5 ARMC12 ARMH1 ARMH4 ARPP21 ARRDC3 ARRDC4 ARSD ARTN ASAP2 ASB13 ASB2 ASB9 ASMTL ASPRV1 ASS1 ATG16L2 ATP10D ATP13A2 ATP2A3 ATP2B4 ATP8A1 ATXN1 AVPR2 AZU1 B3GNT3 B3GNT5 B4GALNT3 BACH2 BAIAP3 BAMBI BBC3 BCAM BCL2L11 BCL3 BFSP1 BHLHE40 BICDL1 BIK BIRC3 BMF BMP1 BMP2 BNIP3L BSPRY BTC BTG2 BTN3A1 BTN3A2 BTN3A3 C11orf86 C12orf76 C17orf107 C19orf33 C19orf38 C1QTNF6 C1S C6orf58 C8G CA3 CABCOCO1 CACFD1 CACNA1A CACNA2D2 CACNB3 CADPS2 CALB2 CALML6 CAMK1G CAPN12 CAPN5 CAPRIN2 CARD14 CARF CASKIN1 CASTOR1 CATSPERE CATSPERG CAV2 CCDC146 CCDC149 CCDC154 CCDC17 CCDC69 CCDC87 CCDC92 CCER2 CCL2 CCM2L CCN5 CCNI2 CCNJL CD22 CD276 CD82 CD83 CDH1 CDH15 CDK15 CDK18 CDK5R2 CDKL5 CDKN2B CDRT4 CDS1 CDS2 CDYL2 CEACAM19 CEMIP2 CERCAM CFAP221 CFAP45 CFAP90 CFAP91 CFP CHAD CHGB CHRD CHRNB2 CHRNE CHST11 CHST13 CHST6 CILP2 CKMT1A CKMT1B CLCN4 CLDN14 CLDN2 CLDN3 CLDN4 CLEC18B CLMN CLSTN2 CLSTN3 CLU CNIH3 CNTFR COBL COL11A1 COL13A1 COL16A1 COL17A1 COL18A1 COL1A1 COL4A5 COL6A1 COL6A2 COL6A3 COLEC12 COLQ COPZ2 CORO2A CORO2B CORO6 CORT COXFA4L3 CPAMD8 CPNE4 CPNE5 CPQ CREBRF CREG1 CRISPLD2 CRMP1 CRY2 CRYAB CSAD CSF1 CSF2 CSMD2 CSPG5 CTNNA2 CTSO CUBN CXCL16 CXCL5 CXCR3 CXXC4 CXXC5 CYP11A1 CYP1A1 CYP1B1 CYTH4 DAAM1 DAPK2 DCHS2 DCLK1 DCP2 DCST2 DDIT4 DDO DDR1 DDX60 DDX60L DENND1C DENND2D DENND6B DEPP1 DEPTOR DGCR6 DHRS12 DHRS3 DHX58 DKK3 DLGAP1 DLL4 DLX5 DMBT1 DMGDH DNAH1 DNAH10 DNAH5 DNAI3 DNAJB9 DNALI1 DNER DNM1 DOC2A DOCK11 DRAM1 DRAXIN DTX3L DTX4 DUSP10 DUSP2 DYNC1I1 EBF4 EBI3 EBLN2 ECM1 EDNRB EFEMP1 EFHC2 EFNA1 EFR3B EHD1 ELFN2 ELMO1 ELN ELOVL3 EMID1 ENDOD1 ENO4 ENPP5 ENTPD2 ENTPD7 ENTPD8 ENTREP1 EPB41 EPHA10 EPHB2 EPS8L2 ERBB3 ERMAP ESPN ESRRB ESRRG ETNK2 ETNPPL EVC EXOC3L1 F3 FADS3 FAM117A FAM131C FAM167B FAM229A FAM3C FAM43A FAM78A FAP FBLN2 FBLN5 FBXO10 FBXO32 FEZ1 FGF18 FGFR2 FGFR3 FLNB FLRT3 FLT3 FLVCR2 FMNL3 FNDC1 FNDC4 FNDC5 FOXD4 FOXD4L1 FOXO6 FOXS1 FREM2 FRMPD3 FRY FSTL4 FSTL5 FUT4 FYB1 GAA GAB1 GAB3 GALNT12 GALNT4 GALNT6 GARIN2 GBP1 GBP3 GBP5 GDF15 GDPD5 GGT1 GIPC3 GIPR GJB2 GNAO1 GNG2 GNG7 GNS GOLGA7B GPER1 GPR153 GPR156 GPR157 GPR162 GPR20 GPR35 GPR4 GPR55 GPR68 GPR87 GPRIN3 GPSM3 GPT GRAMD1B GRAMD2B GRAP2 GREB1L GRID2IP GRIK2 GRIN3B GSAP GXYLT2 H2AC13 H2AC6 H2AC8 H2BC12 H2BC12L H2BC18 H2BC21 H2BC5 H3C10 H3C4 H4C5 H4C8 HAP1 HAS3 HBP1 HCN2 HCN4 HEPHL1 HES2 HID1 HIPK3 HLA-C HLA-DMB HLA-DPA1 HLA-F HLA-G HMCN1 HMOX1 HOXD1 HPCAL1 HPCAL4 HPX HRCT1 HSD11B1 HSD11B2 HSD17B3 HSPG2 HTRA1 HYAL1 ICA1 ID2 ID4 IDUA IFI44 IFIT1 IFIT2 IFIT3 IFNAR2 IFNE IGDCC3 IGDCC4 IGFL4 IGIP IGLON5 IGSF3 IL15RA IL17RD IL1R1 IL1RAP IL1RAPL1 IL22RA1 IL23A IL2RG IL32 IL34 IL3RA IL4I1 IL6R IL6ST INKA1 INPP5J INSIG1 INSL3 INSYN2A IQCN IQSEC3 IRF1 ISM2 ITGA2B ITGA3 ITGAM ITGAV ITGAX ITGB3 ITGB4 IZUMO4 JAK3 JAZF1 KAZN KCNB1 KCNH6 KCNH7 KCNJ8 KCNK6 KCNN1 KCNN3 KCNS3 KCNV1 KCTD21 KDR KIAA0319L KIAA0408 KIAA1217 KIF12 KIF17 KLC3 KLF14 KLHL15 KLHL24 KLHL28 KLHL4 KLRC2 KNDC1 KRT32 KRT7 KRT79 KRT80 KRT81 KRT86 KSR1 L1CAM LAMA3 LAMA4 LAMA5 LAMB3 LAMC1 LAMC2 LAMP3 LAPTM5 LARGE2 LAT2 LATS2 LAYN LBX2 LCNL1 LDAF1 LDHD LDLRAD2 LENG9 LFNG LGALS3 LGALS3BP LGALS4 LGI2 LGI3 LGSN LIMD2 LIMK1 LIPA LIPH LLGL2 LMBR1L LMTK1 LMTK3 LOXL2 LOXL4 LRAT LRP1 LRP1B LRRC17 LRRC36 LRRC39 LRRC75A LRRC75B LRRN1 LTB LTBP1 LTBP2 LTK LYNX1 LYPD3 LYRM9 LYST LZTS3 MAGI1 MAMLD1 MAN2B1 MAN2B2 MAPK13 MAPK15 MAT1A MATN2 MBNL2 MCAM MCF2L MDGA1 ME3 MEGF10 MEGF11 MEGF6 MEGF8 MEIS3 MELTF MEX3B MFAP2 MGAT4A MGAT5B MGP MICALL2 MILR1 MINK1 MISP MKNK2 MLYCD MMP11 MMP15 MMP17 MMP2 MMP24 MMP9 MMRN2 MOB3C MPL MPZ MRC2 MROH7 MSC MSRB2 MT1X MUC15 MXD4 MYH14 MYL4 MYLIP MYLK MYO15B MYO5B MYO7A MYO7B MYOM1 MYRF MYRFL NAALADL2 NAP1L2 NAT16 NATD1 NAV1 NCKAP1L NEBL NECTIN1 NEFL NEURL3 NFAM1 NFKBIA NGEF NGFR NHSL2 NHSL3 NID1 NID2 NINJ2 NKX2-1 NKX3-1 NLGN3 NLRC5 NLRP1 NNAT NOL4L NOTCH3 NOVA2 NOX5 NOXA1 NPTXR NR1D2 NR2E1 NR4A2 NR5A2 NR6A1 NRBP1 NRBP2 NRCAM NRG3 NRTN NTN5 NTNG2 NWD1 NXNL2 NXPH4 NYNRIN OAF OBSCN OCA2 OGDHL OLFM2 OLFML2A OLFML2B OR6C70 ORAI3 OSBPL5 OTUB2 OVGP1 P2RX4 P2RX6 P4HA2 P4HA3 PADI3 PAG1 PAK6 PALM2AKAP2 PALM3 PAPLN PAPPA PAPPA2 PAQR6 PAQR8 PARP10 PBX1 PBXIP1 PC PCDH1 PCDH12 PCDHAC1 PCDHAC2 PCDHGA4 PCDHGA5 PCDHGB1 PCDHGB4 PCDHGB7 PCDHGC4 PCDHGC5 PCED1B PCTP PDCD4 PDE2A PDE3A PDE6G PDGFRB PDIA2 PDP1 PDPK1 PERM1 PHKG1 PHLPP2 PHYHIP PI15 PI16 PIERCE2 PIGZ PIK3IP1 PIK3R3 PILRA PIP5KL1 PKD1L3 PKDCC PLA2G4C PLA2G7 PLA2R1 PLAAT4 PLAC9 PLAU PLB1 PLCG2 PLCL1 PLEK2 PLEKHB1 PLEKHG4B PLEKHH1 PLEKHN1 PLGLB2 PLIN4 PLIN5 PLK2 PLLP PLPP4 PLSCR4 PLXNA1 PMEPA1 PNMA2 PNRC1 POLN PPARA PPFIBP2 PPL PPM1H PPM1L PPP4R4 PRAG1 PRKN PRLR PRND PROS1 PRSS22 PRSS23 PRSS35 PRSS50 PSAP PSD4 PSMB9 PSORS1C1 PTGDS PTGER3 PTGES PTGFR PTPRJ PTPRM PTPRN PTPRO PTPRS PTPRU PTRHD1 PURG PXK PYROXD2 QRICH2 RAB11FIP4 RAB26 RAB27B RAB41 RAB6B RAB6C RAB9B RAC2 RAET1G RAI2 RALGDS RAPGEF2 RAPGEFL1 RASA2 RASA4B RASD2 RASGRF1 RASL10A RASSF2 RASSF4 RASSF5 RCAN2 RCSD1 RECK REEP6 RELN REPS2 RETREG1 RGL3 RGS11 RHBDF1 RHOB RHPN1 RIN2 RMND5A RNASEL RNASET2 RND2 RNF128 RNF24 RNF38 RNF43 ROR1 RORA RRAD S100A10 S100A2 S100A3 S100A4 SAA1 SAA2 SAMD9L SARDH SAXO4 SCARF1 SCG5 SCIN SCN1B SCN4A SCN9A SCNN1B SCNN1G SCUBE3 SDC2 SDC3 SEL1L3 SEMA3F SEMA4B SEMA4G SEMA6D SEMA7A SERPINA1 SERPINA10 SERPINA5 SERPINA6 SERPIND1 SERPING1 SERTM2 SESN3 SGK3 SGSM1 SH2D3C SH3BGRL3 SHANK1 SHBG SHFL SHISA4 SIGLEC15 SIRT4 SLAMF8 SLC12A7 SLC17A7 SLC22A17 SLC22A4 SLC26A1 SLC26A4 SLC27A1 SLC29A3 SLC29A4 SLC2A14 SLC2A3 SLC37A1 SLC40A1 SLC43A1 SLC44A3 SLC44A5 SLC45A1 SLC46A3 SLC67A1 SLC6A14 SLC6A3 SLC7A10 SLC7A9 SLC8A2 SLC9A3 SLCO2B1 SLIT3 SLITRK3 SMAD3 SMAD6 SMAD7 SMIM1 SMIM14 SMOC1 SMPDL3B SNAI3 SNAP91 SNCAIP SNCG SNED1 SNN SNPH SNX2 SOCS1 SORBS1 SORL1 SOX5 SP100 SPARC SPATA12 SPATC1 SPINT1 SPNS3 SPOCK3 SPTBN5 SQOR SQSTM1 SRGAP3 SSH1 ST3GAL3 ST6GAL1 ST6GALNAC2 STAB1 STAC2 STAT4 STC1 STK32A STK40 STON1 STOX1 STRA6 SULF1 SUSD1 SUSD3 SVIL SYN1 SYN2 SYNC SYNM SYPL2 SYTL5 TAMALIN TAPBPL TAS1R3 TAS2R10 TBC1D9 TCP11L2 TENT5C TESK2 TESMIN TEX22 TGFBI TGFBR2 TGFBR3 TGM5 THEMIS2 THSD7A TIE1 TIPE3 TJP3 TLL2 TLR1 TLR3 TLR5 TMC6 TMC7 TMC8 TMEM108 TMEM130 TMEM132A TMEM150C TMEM151A TMEM163 TMEM169 TMEM178A TMEM229B TMEM31 TMEM37 TMEM40 TMEM53 TMEM59L TMEM63C TMEM86A TMEM92 TMOD1 TMOD2 TNC TNFAIP2 TNFRSF1B TNFRSF21 TNFRSF9 TNFSF15 TNFSF4 TNIK TNRC6A TNXB TOX2 TP53INP1 TPBGL TPPP TPPP3 TPSD1 TRAF1 TRANK1 TRIB2 TRIM2 TRIM55 TRIM73 TRIM74 TRIOBP TRPM4 TRPM8 TSC22D3 TSHZ2 TSNAXIP1 TSPAN1 TSPAN15 TSPEAR TST TTC39A TTC9 TTC9B TTLL1 TTYH1 TUBA4A TXK UAP1L1 UBA7 UBE2L6 UNC13D UNC5B UNC5C UNC79 UNC93B1 UPK1A UPK2 VASN VAT1L VAV1 VCAM1 VDR VLDLR VMAC VSIR VWA1 VWA7 WDR38 WIPI1 WNT4 WNT6 XAGE1A XAGE1B XDH XKR7 YOD1 YPEL1 YPEL2 ZBTB20 ZBTB5 ZDHHC1 ZDHHC11 ZDHHC11B ZFHX2 ZMYND15 ZNF117 ZNF33B ZNF385A ZNF385C ZNF467 ZNF469 ZNF493 ZNF792 ZNF860 ZNFX1 ZSWIM4
Column: supp_gad.303784.117_Supplemental_Table_S1_RNA-seq.xlsx-shGAS41-1_Up_Genes-annotation
Caption: Supplemental Material

Genes (959): ABCB7 ABCC4 ACADM ACAP3 ACAT1 ACSL1 ACTG1 ACTL6A ACTN4 ACTR1A ADAM23 ADI1 ADPRHL1 AIFM1 AIFM2 AK4 AK5 AKR1B1 AKT1 ALAD ALDH16A1 ALDH3B1 ALDH9A1 ALDOA ALG8 ALMS1 AMFR AMH AMOTL2 ANKRD46 ANKRD52 ANLN ANP32E ANXA1 AOX1 AP1S2 AP3M1 APEH APLP1 ARAF ARF1 ARFGAP2 ARHGAP11A ARHGAP19 ARHGAP29 ARHGAP33 ARHGEF39 ARL6IP1 ARL8B ARMC10 ARPC5 ASAP2 ASCC3 ASF1A ASF1B ASH2L ASL ASPM ATAD2 ATAD3A ATF7 ATG5 ATG7 ATL3 ATP13A3 ATP1A1 ATP1A3 ATP2B4 ATP5F1A ATP5MC3 ATP6V0E2 ATP6V1A ATP6V1B2 ATP6V1D ATP8B2 ATP8B3 ATXN10 AURKA AURKB AXL BAK1 BANF1 BCAP29 BCLAF1 BIRC5 BLM BRCA1 BRI3BP BRIP1 BTBD2 BUB1 BUB1B BYSL C11orf68 C18orf54 C3orf52 C4orf46 C6orf62 C9orf40 CACYBP CALM1 CAPNS1 CAPZA1 CBL CBX5 CCHCR1 CCM2 CCNA2 CCNB1 CCNB2 CCND3 CCNF CCT2 CCT5 CCT6A CCT7 CCT8 CD82 CD9 CDC20 CDC23 CDC27 CDC40 CDC45 CDC6 CDCA2 CDCA3 CDCA4 CDCA5 CDCA8 CDK1 CDK10 CDK16 CDK17 CDK2 CDK8 CDKN1A CDT1 CELF1 CELSR3 CEMIP2 CENPE CENPI CENPK CENPN CENPO CENPU CENPX CEP152 CEP192 CEP55 CEP70 CEP78 CEP85 CEP89 CEP97 CETN3 CHEK1 CHM CHML CHORDC1 CHPT1 CHST11 CIB1 CIP2A CIT CKAP2 CKAP2L CKAP5 CKB CKS1B CKS2 CLMN CLSPN CMAS CMTM4 CNTROB COG4 COG5 COPS3 COX8A CPNE1 CPNE3 CPNE8 CPSF2 CPSF3 CRAT CRIP2 CRTC2 CRYBG1 CSDE1 CSE1L CTDSP1 CTNNAL1 CTNNBIP1 CTPS1 CTSL CTXN1 CUL4B CYRIB CYTH1 CYTH3 DAP DARS2 DAZAP1 DBF4B DCAF12 DCAF15 DCAKD DCUN1D4 DDX1 DDX17 DDX50 DEGS1 DENND3 DENND6A DEPDC1 DEPDC1B DERL1 DESI2 DHDDS DHX40 DHX57 DKC1 DLAT DLG1 DLGAP5 DNA2 DNASE1 DNMT3B DNTTIP1 DPH2 DPP8 DPY19L1 DPYSL2 DPYSL3 DR1 DROSHA DSE DSN1 DTL DTYMK DUT DVL1 DYNC2I2 E2F1 E2F2 E2F7 E2F8 ECT2 EFR3A EI24 EIF2S1 EIF6 ELL2 ELOVL2 EME1 EMG1 EML2 EMP1 EMP3 ENC1 ENO1 ENO2 ENTREP3 EPB41L5 ERCC6L ERO1A ESPL1 ETF1 ETV5 EXO1 EZR FAABTP FABP5 FADS2 FAM111B FAM120A FAM167A FAM3C FANCA FANCD2 FANCG FANCI FAR1 FARP2 FARSB FASN FBXO27 FBXO3 FBXO45 FBXO5 FBXW11 FCHO1 FDPS FERMT2 FEZ2 FH FHL1 FHL2 FLNB FLOT1 FMR1 FNBP1L FNDC10 FOCAD FOSL1 FOXM1 FSD1 FSTL3 FUBP3 FUS FZD3 FZD6 FZR1 G2E3 GAA GAPDH GAS2L1 GCLM GDI1 GEMIN5 GEN1 GET1 GFPT1 GGCT GHITM GINS1 GLDC GLE1 GLO1 GMNN GNA11 GNAQ GNB4 GNE GOLT1B GOPC GOT2 GPATCH11 GPRC5A GPX8 GRAMD1A GRAMD1B GSTO1 GSTP1 GSTZ1 GTSE1 H2AX H2AZ1 H3-3B HAUS6 HAUS8 HCFC1 HDAC4 HDAC6 HDGFL3 HECA HEG1 HELLS HINT3 HIPK3 HJURP HK1 HMGB1 HMGB2 HMGB3 HMGN1 HMGN2 HMMR HNRNPA2B1 HNRNPA3 HNRNPAB HNRNPH1 HNRNPM HNRNPUL1 HOXB2 HOXB7 HSD17B12 HSD17B4 HSPA9 HSPD1 HSPG2 ICOSLG IDE IDH2 IDI1 IFFO2 IFT122 IGF2 IL32 IL6ST ILF2 IMPA1 IMPDH2 INCENP INTS10 IPO11 IQGAP1 IQGAP3 IRAK2 IRAK4 ITGA2 ITGB1 JADE3 KAT2B KATNBL1 KCNN4 KIAA0930 KIF11 KIF14 KIF15 KIF18B KIF20A KIF20B KIF21A KIF22 KIF23 KIF2C KIF3C KIF4A KIF5C KIFC1 KLF6 KNL1 KNSTRN KNTC1 KPNA2 KRR1 KRT8 KRT80 LANCL2 LARP4B LAT2 LBR LDHA LDLR LGALS1 LIG1 LIPA LLGL1 LMBR1 LMNB1 LNPK LPCAT1 LRP3 LRRC45 LSM4 LTN1 MAD2L1 MAF1 MAGEA4 MAGEF1 MAGOHB MAP1B MAP3K3 MAPK14 MBD3 MBTPS1 MBTPS2 MCFD2 MCM10 MCM2 MCM4 MCM5 MCM6 MCM7 MCM8 MDC1 MDFIC ME2 MED21 MELK MELTF METAP1 MGST3 MICAL1 MICALL1 MKI67 MLH1 MMADHC MMP16 MMS22L MPDU1 MPHOSPH9 MRPL13 MRPL15 MRPL27 MRPL49 MRPS23 MRPS30 MSH2 MSN MSRB3 MTBP MTCL2 MTDH MTHFD1 MTHFD2 MTMR12 MTPN MTR MVD MYADM MYBL2 MYCBP MYO5A MYO9A NAA15 NAP1L1 NBN NCAPD2 NCAPD3 NCAPG NCAPG2 NCAPH NCBP2AS2 NCEH1 NCOA7 NCS1 NDC80 NDOR1 NDUFS2 NEDD1 NEIL3 NEK2 NEK4 NEK9 NELFB NFU1 NGEF NHP2 NLGN2 NNT NOLC1 NOM1 NR3C1 NRM NSD2 NSMAF NT5DC1 NUCKS1 NUDCD1 NUDCD3 NUDT1 NUDT15 NUF2 NUP155 NUP205 NUP37 NUP58 NUP85 NUSAP1 OAS3 OAT OGDH OIP5 ORC1 ORC6 OSBPL6 OTULIN OXCT1 OXR1 PAK2 PAK4 PAN2 PANK4 PAPOLA PAPSS1 PARP4 PARVB PBK PBRM1 PBX3 PCBP1 PCDHB6 PCLAF PCNA PCYOX1L PDCD10 PDLIM7 PDPK1 PDS5A PFDN2 PFKL PFN1 PFN2 PGAP1 PGD PGM2 PHF19 PHF2 PHF5A PHF6 PIGN PIK3R4 PIP4K2A PKM PKMYT1 PKN3 PKP4 PLAU PLEKHG4 PLEKHG5 PLK1 PLK4 PLP2 PNMA1 POC1A POFUT2 POGLUT3 POLA1 POLA2 POLD1 POLD2 POLE POLE2 POLR2B POLR2G POLR3A POLR3B POM121 POMGNT1 PPM1E PPM1F PPP2R1B PPP4R4 PRC1 PREPL PRIM2 PRKAA1 PRKACA PRMT5 PRPF40A PRPS1 PRPS2 PRR11 PRRC2C PSMA3 PSMA4 PSMB2 PSMC2 PSMD1 PSMD14 PSME1 PSPH PSRC1 PTBP3 PTK2 PTMS PTPA PTPN14 PTPN23 PTPN9 PTS PTTG1 PUDP PURA PYGB QSOX2 RAB14 RAB18 RABAC1 RABGGTB RACGAP1 RAD17 RAD21 RAD23A RAD51 RAN RANBP1 RANBP2 RASSF3 RB1 RBBP7 RBM24 RBMX RECQL4 REEP4 REPS1 RETSAT RFC1 RFC2 RFC3 RFC4 RFC5 RFWD3 RHPN2 RIDA RILPL2 RIOK1 RMDN1 RMDN3 RMI1 RNF10 RNF141 RNF182 RP2 RPA1 RPA3 RPE RPL39L RPL6 RPS26 RPS7 RRM1 RRM2 RSF1 RSRC1 RTCB RTL8A RTL8C S100A10 S1PR1 SACK1D SACM1L SAMD1 SAMD8 SAP18 SAPCD2 SASS6 SC5D SCCPDH SCD SCML1 SCML2 SCO1 SCRN1 SDC1 SDHAF1 SDHB SDHD SEC24A SEH1L SELENOI SEMA4B SEPTIN10 SERBP1 SERPINA1 SERPINB8 SERPINE1 SESN1 SF3B3 SF3B5 SGCB SGO2 SGPP1 SGSH SHCBP1 SHISA5 SHMT1 SIVA1 SKA1 SKA3 SLAIN2 SLC12A4 SLC16A1 SLC16A3 SLC23A2 SLC25A1 SLC25A40 SLC26A2 SLC27A4 SLC2A1 SLC35A4 SLC35B4 SLC35F2 SLC35G2 SLC38A12 SLC44A1 SLC46A3 SLC4A1AP SLC4A7 SLC6A6 SLC71A2 SLF2 SMARCA5 SMARCAD1 SMC1A SMC3 SMC4 SMC5 SMCHD1 SMG9 SMIM14 SMPD4 SMTN SNRNP40 SNRPA1 SNRPB SNTA1 SOAT1 SORBS3 SPAG5 SPAG7 SPC24 SPC25 SPDL1 SPIN4 SPTBN1 SPTSSA SREBF1 SREBF2 SRP72 SRPK1 SRSF1 SRSF2 SRSF3 SSR2 STAG1 STAM STAM2 STARD4 STC1 STIL STK24 STK26 STK3 STK38L STK39 STK4 STMN1 STMN3 STRADB STRN STT3B STX2 STX7 SUB1 SUCLG1 SUCLG2 SUPT6H SYMPK SYNE2 SYNGR2 SYNJ2 TACC1 TACC3 TAF4 TAF9B TAGLN2 TALDO1 TANK TAP2 TASOR2 TBC1D5 TBCD TBCEL TBL3 TCEA2 TCF19 TECR TELO2 TFDP1 TFPI2 TGFBI TGFBR3 TGM2 TICRR TIPRL TK1 TLCD4 TMED8 TMEM106C TMEM11 TMEM158 TMEM170A TMEM170B TMEM183A TMEM245 TMEM64 TMEM87A TMEM9 TMPO TMX4 TNKS TOMM34 TOMM40L TOMM70 TONSL TOP2A TOPBP1 TOR1AIP1 TP53INP2 TPX2 TRAF1 TRAM1 TRIM14 TRIP13 TROAP TRPV2 TSG101 TSN TSPYL4 TTC21B TTF2 TTK TTLL5 TUBA1A TUBA1B TUBA1C TUBB TUBB4B TUBB6 TUBG1 TXN TXNL4A TYMS UAP1 UBA6 UBASH3B UBB UBE2C UBE2D3 UBE2M UBE2S UBE2T UBQLN1 UBR7 UGDH UGT8 USP1 USP11 USP12 USP13 USP22 USP46 USP5 VANGL1 VARS1 VAV2 VBP1 VGF VPS51 VRK1 WASF2 WDR3 WDR36 WDR62 WDR90 XPO5 XPOT XRCC1 XRN2 YBX2 YIF1B YWHAH YWHAQ ZC3H15 ZC3H18 ZDHHC18 ZDHHC7 ZHX3 ZMPSTE24 ZMYND8 ZNF318 ZNF367 ZNF76 ZWINT
Column: supp_gad.303784.117_Supplemental_Table_S1_RNA-seq.xlsx-shH2AFZ_Down_Genes-id
Caption: Supplemental Material

Paper: PMC5828395 (part 1 of 3)
